Gene lists read by software from the paper's tables and supplementary files (Rummagene). Names were converted to human gene symbols, whatever the organism studied; row order is not kept.

Genes (49): ALPK3, B4GALT1, BMS1, CACYBP, CBX2, CKAP4, CTBP1, DYDC1, EIF2B3, FBXL5, FHIT, FIGNL1, GALC, GCFC2, GTF3C6, H1-0, H2AC14, HENMT1, HEXIM1, HLF, JAK2, KLHL21, MAN2C1, MCM5, MLX, MPIG6B, NANP, PABPN1, PARP3, PLPP7, PNPLA4, RAB8A, RANBP3, RBBP7, RPL31, RPRD1B, RSPH6A, SCMH1, SF3A3, SLC24A3, SLC5A6, SRRM2, STMN1, TMEM204, TSPYL5, VDAC1, XYLB, ZMYND12, ZNF532
Column: 1755-8794-6-1-S1.xls-Table_S4-SYMBOL; 1755-8794-6-1-S1.xls-Table_S5-SYMBOL
Caption: All research subjects and/or their caregivers provided informed consent. Blood samples were collected from **1**  Additional file 1Table S1. Clinical features and demographic information of the 10 male patients with X-linked intellectual disability due to KDM5C mutations, 2 male patients with a variant of unknown significance. Table S2: Primer Sequences. Table S3: Number of significant CpG sites with loss and gain of DNA methylation detected by multivariate permutation analysis for different levels of confidence (1-α) and false discovery proportion limit (γ). Table S4: The top 53 most significant CpG sites that are differentially methylated between the KDM5C mutations and normal controls with the lowest FDP = 0 and the highest confidence level of 99.5%. Table S5: The top 53 most significant CpG sites with additional CpG sites within the same genes. Table S6: GEO studies used to assess DNA methylation at at FBXL5, SCMH1 and CACYBP in blood samples of population controls. Table S7: Analysis of sex specific DNA methylation differences in blood samples from diabetes study (GSE20067). Table S8: Analysis of sex specific DNA methylation differences in brain in FBXL5, SCMH1 and CACYBP promoters  Click here for file

Genes (12): CACYBP, EIF2B3, FBXL5, FIGNL1, H2AC14, HENMT1, KLHL21, NANP, RAB8A, RPL31, SCMH1, SRRM2
Column: 1755-8794-6-1-S1.xls-Table_S7-Gene_Name

Genes (13): CACYBP, EIF2B3, FBXL5, FIGNL1, H2AC14, HENMT1, KLHL21, NANP, RAB8A, RBBP7, RPL31, SCMH1, SRRM2
Column: 1755-8794-6-1.pdf-4-SYMBOL; 1755-8794-6-1.nxml--SYMBOL
Caption: gain at all levels of FDP and at all confidence intervals tested (Additional file **1**)  Top 13 CpG sites with loss of DNA methylation in KDM5C mutation cases with the lowest false discovery proportion level =0, the highest confidence level of 99.5% and delta beta ≤ −0.2FBXL5SCMH1CACYBPSRRM2RPL31KLHL21RBBP7EIF2B3NANPRAB8AC1orf59FIGNL1HIST1H2AJ

Paper: PMC3573947
